Paper: PMC10590374
Source: Rummagene, which extracts columns of genes from supplementary tables. Genes are given as human symbols even where the study used another organism, and not in the table's order.

Column: 41531_2023_Article_591.nxml--Tissue
Caption: of 3 proteins was significantly associated with an increased risk of PD, including GPNMB (OR:**1**)  Candidate genes showing robust evidence (passed the Bonferroni correction) in the MR and Bayesian colocalizationCD38Wald ratioCTSBFCGR2BSNCAIVW
Genes (9): GPNMB, ENTPD1, CD84, CTSB, ARSA, FCGR2A, DGKQ, SEC23IP, BAG3
